Source: Rummagene, which extracts columns of genes from supplementary tables. Genes are given as human symbols even where the study used another organism, and not in the table's order.

Genes (17): LAG3, CD27, CD274, ICOS, CD40, TNFRSF14, CD160, TNFSF9, CD200, CTLA4, CD86, CD70, CD276, PDCD1LG2, CD80, VTCN1, BTLA
Column: oncotarget-07-76902.nxml--Molecule
Caption: standard risk ALL have excellent survival rates with further improvement over the last decades [**1**]  Summary of co-stimulatory and -inhibitory molecules regulating T-cell responsesPD-L1PD-L2PD1CD80RGMbMHC-IILSECtinLIGHTLT-αBTLACD160HSVgDHVEMMHC-ICD200RTIM3Galectin-9PtdSerHMGB1CEACAM1?**CD86CD28CTLA4CD154CD70CD27CD137ICOS-L

Genes (15): CD200, ICOS, LAG3, HAVCR2, CD276, CD40, BTLA, CD86, CD160, CD27, CD70, CD80, CTLA4, PDCD1, TNFRSF14
Column: oncotarget-07-76902.nxml--Synonyme

Genes (20): TNFRSF9, HMGB1, CD40LG, CD86, CD28, HAVCR2, CD200R1, CEACAM1, TNFSF14, ICOSLG, PDCD1LG2, CD80, CLEC4G, CD70, TNFRSF14, CD27, BTLA, CD274, CTLA4, CD160
Column: oncotarget-07-76902.nxml--Ligand

Paper: PMC5363558
